Gene lists read by software from the paper's tables and supplementary files (Rummagene). Names were converted to human gene symbols, whatever the organism studied; row order is not kept.

Genes (29): PSMD5, SLC35D2, PSMB7, PTCH1, PHF19, OMD, SEMA4D, ROR2, FBP2, PSAT1, TJP2, TLR4, UGCG, SMC2, CKS2, SLC31A2, GAS1, STOM, NTRK2, KLF9, FANCC, NFIL3, EPB41L4B, HNRNPK, TLE1, SYK, GOLM1, ALDH1A1, CDC14B
Column: gi-2017-15-3-87.nxml--Gene
Caption: KMS-12-BM, which is resistant to BTZ, showed an increase of CNAs after BTZ treatment (**Table 3**)  Comparison of gene gain and loss according to drug responseSensitive (KMS-12-PE)TJP2KLF9ALDH1A1PSAT1TLE1HNRNPKNTRK2GOLM1GAS1CKS2SEMA4DSYKNFIL3ROR2OMDFBP2FANCCPTCH1SLC35D2CDC14BSMC2EPB41L4BUGCGSLC31A2TLR4PSMD5PHF19STOMPSMB7

Paper: PMC5637343
